Paper: PMC11180211
Source: Rummagene, which extracts columns of genes from supplementary tables. Genes are given as human symbols even where the study used another organism, and not in the table's order.

Column: 42003_2024_6409_MOESM4_ESM.xlsx-S1a_CCI_AC-Unnamed_2
Genes (201): CCL4 CSF3 C3 CXCL2 NRP2 LAMP1 PLXNC1 TNFSF9 EPHB4 COL5A3 ADRB2 FGFR2 DPP4 PTPRC CD6 TEK GPR19 BMPR1A PDGFB CXADR FGF7 AXL EPHB2 COL12A1 VEGFD MDK LAMC1 COL8A1 PECAM1 NRP1 NAMPT LAMA3 COL27A1 COL18A1 SELL PDGFRA TNF NECTIN1 CD72 CXCL10 BMP7 TNFRSF13B CADM1 PDGFRB CCR5 COL6A1 CCL22 CD44 ICAM1 JAM2 CCL3 IGF2 PVR THY1 MERTK FGFR1 PROS1 CCR1 TNFRSF11B CCL7 MADCAM1 EGFR SELP GDF11 TNFSF14 NOTCH2 CD55 CCL2 IGF1 F10 COL1A2 COL4A1 CTLA4 LIFR NECTIN2 TIMP1 COL15A1 COL6A2 FGF1 JAM3 NRG2 CD40 CX3CR1 VTN VWF CSF1R HGF ERBB3 XCR1 TNFRSF10B COL14A1 CMKLR1 FLT4 CD74 WNT4 LTBR PTN COL6A3 CSF1 SEMA4A ANGPT2 NOTCH1 ESAM DLL1 PODXL ADORA2B FLT1 COL16A1 CDH1 CCR2 COL5A2 TNFSF12 CRLF2 TNFRSF1B COL3A1 CD226 NRG1 COPA WNT5A TFRC ADGRG5 CADM3 TGFB2 LRP5 NOTCH3 OSMR ADORA2A EFNA1 EREG BMP2 JAG1 PDGFA TNFSF10 NOTCH4 COL4A2 PLAUR ADGRL1 CCL8 VEGFA LGR4 FBN1 F11R CCL5 CEACAM1 CXCL5 COL5A1 CSPG4 TNFRSF13C TNFRSF1A ACKR3 FGF10 CD28 CCR10 EPHA4 TNC PF4 TGFB3 EFNA5 CD80 CSF2 MMP2 IFNG ICAM2 SEMA7A FGF2 SCGB3A1 CXCR6 EFNB2 VCAM1 CXCL1 PDCD1 TGFB1 LGALS9 LRP6 SIRPA GRN IL1B C5AR1 COL4A5 RSPO1 DLL4 FN1 MET THBS1 DSC2 COL1A1 PLXNB2 FAM3C ACVR1 KDR CXCL13 COL13A1 SELE EPHA2 TNFRSF17 GUCY2C CD96 CSF2RA TNFSF11 CXCL12 NCAM1

Column: 42003_2024_6409_MOESM4_ESM.xlsx-S1a_CCI_AC-Unnamed_3
Genes (175): CRLF2 DPP4 SEMA4G MRC2 CCR5 CCR2 ADRB2 LRP1 XCL1 FAS CXCL9 GDNF FZD1 CD83 LTBR PTPRR FLT4 SEMA3C TNFSF13B PTPRS TEK ROR2 CKLF ENTPD1 IGF2R P2RY6 TNFSF11 ADGRE5 EFNA5 TNFRSF11A CD47 LSR OSM EPHB4 PGF TGFBR3 CSF1 TGFB1 TNFSF10 FAM3C PTPRK ROR1 GRN PDGFRA ADGRG5 CCR10 NOTCH4 COLEC12 NOTCH1 IGF1R SELE NECTIN2 RPS19 JAG2 C3AR1 CD22 TNFRSF1B IL1B PLXND1 TNFRSF12A ENHO AXL SELL SIRPA ANTXR1 AREG HAVCR2 CADM1 CXCL12 HGF IDE PDCD1LG2 TNFSF9 SORT1 SELPLG ITGAL IL10 ACKR1 SPN GUCA2A VEGFC CD44 SLC7A1 CD38 CSF3R VEGFB DAG1 CLEC2D CXCL16 PDGFC EPHB2 SMO DSG2 CD34 RARRES2 VEGFA WNT4 CCL11 SEMA7A FLT1 EFNB1 FGF7 CD86 PTN MET NOTCH2 CD226 EPB41L1 EGFR FAM3B IL34 CSF1R ERBB3 SLC1A5 FZD5 CCR1 JAG1 RSPO3 FZD2 MIF SORL1 CD80 EFNB2 CNR2 NOTCH3 APP IL1A IL1RN NCAM1 ALCAM PDGFRB PDGFD SEMA4D HBEGF IL15RA DLL4 SEMA3A SEMA3F RIPK1 GAS6 LGR4 VSIR LTB KDR CD274 XPR1 ESAM TGFA ANGPT1 CCL8 JAM3 GLG1 FGFR1 TNFRSF1A TNFRSF9 CX3CL1 NECTIN1 COPA CADM3 CXCR5 ICOS EPHA4 NRG1 NAMPT CSF2 SEMA4C CSF3 CCL7 SLAMF1 CXCR4 CD96 FGFR2 NECTIN3 EPHA2 MRC1

Column: 42003_2024_6409_MOESM4_ESM.xlsx-S1b_CCI_CC-Unnamed_2
Genes (219): LGR4 WNT5A CCL2 COL6A2 CXCL2 TNFSF10 LAMC1 CCR10 EPHB2 F10 PTN ADGRG5 ICAM2 FBN1 CCL3 FGF2 NOTCH1 COL14A1 AXL COL12A1 SIRPA GPR19 COL8A1 CXADR PF4 HGF TNFRSF11B TNFSF9 JAG1 TNFRSF13C MMP2 IFNG FGFR1 LRP6 CCR2 IGF1 ERBB3 VEGFD COL4A1 PTPRC COL4A5 CXCL5 COL5A2 TFRC TGFB1 EREG COL6A3 GDF11 TGFB3 CTLA4 COL3A1 PROS1 JAM2 VTN THY1 CX3CR1 NECTIN1 OSMR NRP1 CSPG4 NAMPT LGALS9 COL27A1 EDN2 F11R CCR6 NRP2 NTF3 CXCL12 FGF7 COPA PDGFRA COL15A1 COL6A1 CSF1R TIMP1 CCR1 CSF2 C3 LTBR PDCD1 NOTCH2 COL13A1 EPHA4 PDGFB EFNA5 EPHA2 LAMP1 CXCL10 TGFB2 CRTAM GUCY2C CDH1 TNFSF14 VCAM1 SCGB3A1 NOTCH3 CD96 CEACAM1 EPHA1 MET C5AR1 BMP7 COL1A2 TNFSF13 CXCR6 TNFRSF1B DLL4 SEMA4A EGFR MDK L1CAM COL1A1 LAMA3 CD28 FGF10 RSPO1 COL18A1 TNFRSF17 IL1B NRG1 NRG2 CXCL1 MERTK TNF TEK ADRB2 FAM3C TNC PLXNC1 SELE TNFSF15 CD40 COL5A3 NECTIN2 ESAM ANGPT2 EFNA1 PLXNB1 CRLF2 WNT2B PVR ICAM1 BMP2 CCL8 ACKR3 FLT1 TNFRSF13B FGF1 MADCAM1 CCL11 FFAR2 CD72 FZD6 CCL4 SELP PDGFRB FN1 EFNB2 COL4A2 PDGFA TNFRSF1A JAM3 SEMA7A KDR TNFRSF10B PLXNB2 SCT FGFR3 CADM1 CCR5 CADM3 IL15 ADGRL1 TNFSF11 CSF2RA IGF2 NOTCH4 GRN TNFSF12 CD226 CCL25 WNT4 EPHB3 ADORA2A XCR1 COL16A1 BMPR1A PECAM1 NCAM1 FLT4 DSC2 DPP4 CD55 CCL7 CD74 LIFR CSF3 ACVR1 COL5A1 CD80 VEGFA CSF1 LRP5 PODXL CD6 EPHB4 SELL VWF FGFR2 CXCL13 CMKLR1 THBS1 DLL1 CCL5 PLD2 CD44 PLAUR ADORA2B

Column: 42003_2024_6409_MOESM4_ESM.xlsx-S1b_CCI_CC-Unnamed_3
Genes (201): WNT5A TNF EPHB3 IL15 SEMA4C RSPO3 PGF SLC7A1 IL33 FZD4 NOTCH4 CX3CL1 HAVCR2 CCR2 PDCD1LG2 FZD8 CXCL16 ANTXR1 KLRG1 TNFRSF25 CCL8 FZD5 JAG2 PTPRK VSIR CD274 PDGFD IGF2R CSF3 EFNB2 EPHB4 DPP4 GUCA2B GRN FGFR3 NECTIN3 TNFRSF9 CXCR4 CXCL9 SEMA7A IL15RA EPHA4 CXCL12 C3AR1 SMO CSF1R TNFSF10 COLEC12 RARRES2 L1CAM NOTCH1 LRP1 LTBR CD80 NOTCH3 FGF7 TNFRSF1A FAS P2RY6 EPHA2 SELL PTN VEGFC SELPLG TNFRSF11A ITGAL JAG1 GAS6 CD22 FZD1 CCL20 CCR5 SORT1 CNR2 CD86 AXL ROR2 ANGPT1 RPS19 GDNF RIPK1 WNT4 CKLF DSG2 FAM3C IDE NTRK3 CD226 MRC1 CD177 IGF1R EFNB1 EPHB2 SEMA3F VEGFB FGFR2 CSF3R OSM IL1A SORL1 TNFSF9 PTPRS FLT4 ARF1 EPHA7 ENHO MRC2 SIRPA NCAM1 HBEGF PDGFRA FAM3B COPA ADGRE5 PLXND1 NAMPT ADRB2 SLC1A5 DLL4 CD83 TNFSF13B EGFR KDR TGFA CSF1 ROR1 NECTIN2 CXCR5 LIF EPHA1 CD47 MIF NOTCH2 TNFRSF1B GLG1 CADM3 NRG1 CCR9 CCR1 IL1RN SEMA3C CCL11 LTB IL34 CADM1 FLT1 ICOS SEMA4D MET SPN JAM3 CD38 CCR10 CLEC2D ALCAM DAG1 SELE ACKR1 NECTIN1 APP ACKR4 EDNRA CSF2 EFNA5 CCL28 TNFRSF17 PDGFC TNFSF13 XCL1 HGF EPB41L1 FGFR1 VIPR1 LGR4 PDGFRB CCL7 AREG CD44 CD34 CRLF2 ERBB3 PTPRR ANGPT4 TGFB1 FZD2 TGFBR3 LSR TEK IL1B TNFSF11 TNFRSF12A ESAM CD96 XPR1 IL10 SLAMF1 GUCA2A ADGRG5 SEMA4G ENTPD1 VEGFA

Column: 42003_2024_6409_MOESM4_ESM.xlsx-S1c_CCI_HC-Unnamed_2
Genes (200): SIRPA NRG1 FGF10 ACKR3 TGFB3 PROS1 EFNA1 PDGFA TNFRSF13C TNFSF11 FN1 TSLP COL13A1 NCAM1 CXCL10 IL15 FGFR2 CSF2 TEK CD74 VTN CD40 THY1 CD96 LRP6 AXL EPHB3 COL4A6 NOTCH4 GRN VCAM1 JAM3 CADM1 NECTIN2 LAMP1 BMPR1A LGR4 LIFR KDR CD226 SEMA4A JAG1 TIMP1 CCL2 COL4A2 DLL1 PDCD1 FAM3C NRG2 ERBB3 CD72 EPHA2 WNT2B CD28 CXADR FGFR4 SELP CD55 L1CAM TNFRSF1B CADM3 FGF2 C3 CD6 NRP1 COL18A1 CSF2RA ADRB2 COL27A1 CTLA4 GDF11 COL5A1 COL6A3 ANGPT2 CX3CR1 COL6A2 MDK VEGFA BMP2 LAMA3 F11R NOTCH3 TNFRSF11B TNFSF12 DPP4 CD44 PODXL EPHA4 COL14A1 SELL COL12A1 WNT4 CRLF2 CXCR6 VWF CDH1 CCR6 TNFRSF13B CCL3 NOTCH2 ADGRL1 LRP5 FLT1 ICAM2 PDGFB CMKLR1 PLXNB2 TNF COL5A2 LGALS9 LAMC1 DSC2 IFNG TNFSF10 FGF7 TNC ESAM PLXNC1 VEGFD ACVR1 OSMR CD80 CXCL2 LRP1 PVR TNFRSF17 CCR10 COPA ICAM1 C5AR1 CSF1R COL1A1 EPHA1 NOTCH1 IL1B BMP7 CXCL12 GPR19 MET COL6A1 MERTK DLL4 COL15A1 TFRC CCL11 TNFSF9 PLAUR IGF1 NECTIN1 LTBR CCR5 EPHB2 PECAM1 TNFSF14 PTN FGFR3 JAM2 NRP2 EPHB4 EGFR THBS1 CSF1 COL1A2 FZD6 COL16A1 EREG PDGFRA TNFRSF1A PDGFRB FLT4 MMP2 CCR2 EDN2 CCR1 ADORA2A TGFB2 COL3A1 GUCY2C TGFB1 SEMA7A EFNA5 TNFSF15 FGFR1 TNFRSF10B NAMPT COL5A3 COL4A1 TNFSF13 HGF COL8A1 CCL4 CSPG4 COL4A5 CCL5 ACKR2 PTPRC WNT5A FBN1 EFNB2 FGF1

Column: 42003_2024_6409_MOESM4_ESM.xlsx-S1c_CCI_HC-Unnamed_3
Genes (190): CD177 RAET1E EPHA1 SEMA3F SEMA3C PDGFD CD96 FLT4 IL7 TNFRSF25 PTN RIPK1 FZD5 MIF WNT4 HBEGF CD34 CD47 NCAM1 AREG OSM VEGFB CCR10 TNFRSF17 TNFRSF1A ERBB3 CKLF FGFR4 SLC7A1 GUCA2A EPHB4 ESAM TGFA L1CAM NRG1 NOTCH4 EPHA4 NECTIN2 ROR1 CSF1 PDCD1LG2 ERFE FZD1 FGFR1 FZD2 JAG1 CCR2 FGFR3 FGFRL1 SEMA4D PTPRR LGR4 RSPO3 DPP4 C3AR1 NECTIN3 CCL20 CXCL12 EPHB3 EPHB2 IGF1R CCL3 SLC1A5 SMO SLAMF1 TGFBR3 TEK CCL2 ENTPD1 SEMA3A CRLF2 SORL1 CCR5 PDGFRB ADGRE5 COPA CD22 CCL28 TNFSF10 SPN SEMA4C CADM3 CXCR4 NOTCH3 SORT1 HGF FLT1 CD83 NOTCH2 FZD8 TNFSF9 LIF RPS19 CCL4 PTPRK TNFRSF12A CX3CL1 VEGFC TGFB1 MET ANTXR1 EGFR FGF7 LTB SEMA7A NECTIN1 CSF2 WNT5A CLEC2D CD38 SEMA4G EFNA5 GRN LSR EDNRA VSIR SELPLG CCL8 COLEC12 MRC2 CD80 EFNB2 PDGFC CD274 VEGFA PDGFRA APP NOTCH1 TNFRSF9 NAMPT TNFSF13B TNFSF11 LRP1 ICOS DSG2 PTPRS EPHA2 AXL CCL11 TNFSF13 GDNF ROR2 XPR1 CD226 KDR CCL5 CCR1 CXCL16 IL1B ENHO DLL4 CADM1 TNFRSF11A ACKR4 FZD4 IDE FGFR2 FAM3B FAM3C ALCAM IL34 JAM3 GUCA2B PGF SIRPA FAS IL15RA MRC1 RARRES2 IL15 CD86 TNFRSF1B EPB41L1 ADRB2 LTBR CCL7 CD44 SELL P2RY6 DAG1 ITGAL JAG2 PLXND1 KLRG1 HAVCR2 IL1RN GAS6 EFNB1 ANGPT1 CSF1R
